Paper: PMC7673386 (part 2 of 4)
Source: Rummagene, which extracts columns of genes from supplementary tables. Genes are given as human symbols even where the study used another organism, and not in the table's order.

Column: Table_4.xlsx-Supplementary_file_2_rectumdiff-Unnamed_1
Caption: DEGs. The following criteria were used to select DEGs: |log(foldchange)|>2 and P value<0.01 ( **Supplementary file 2**)  Click here for additional data file
Genes (2340): NPR2, PDE2A, KCNB1, TCF7L1, SGCA, ITGA7, BMP6, TRIM40, RERG, FOXP2, REV3L, IQCM, SYT5, CCL23, NOVA1, MROH6, SERINC1, DPEP2, WNT2B, PDE6A, ASTN1, SOX15, HCFC2, FAS, SEMA6D, ANKRD35, IL1R2, NWD2, CHI3L2, MCC, KCNA5, CDO1, VAT1L, RFC3, LRRN4CL, MYT1L, CENPO, DSEL, SYNJ2BP, ZNF304, PYROXD2, BYSL, RBP7, TENT5B, TMEM41A, DSCC1, GPR162, DENND2A, CHMP1B, GSTM5, CPM, SOCS3, NCAM1, SERTAD2, PDGFRA, TAT, CHRM4, ASB2, CPEB3, RASGRP4, LSAMP, TCF21, SYT6, SLC6A6, VIT, TSHZ1, CBX7, GDNF, FMO2, FBXL5, RGS1, CNR2, EVX2, TSPAN1, KRTAP13-2, NRXN1, FAM89A, AK5, FRRS1L, FTSJ1, THEMIS, CAMK2G, AMPD1, BMP3, LARGE2, PJA2, ZCCHC24, CCNA1, PLAC9, KLHL33, TMEM132B, RTL5, TLR3, RIC3, ELANE, AOX1, TAFA2, ALPI, CLCA4, PCDH10, ARRB1, SYNC, IGSF11, CDK15, ARL4D, EXOSC2, NACAD, PLCL1, PDGFD, EGR3, RNF122, RACGAP1, NCOA1, MRGPRX2, BIRC5, STARD9, NT5DC3, AKR1B10, MFSD12, KHDRBS2, LRRC3B, SELENOP, SFRP1, CALN1, PBXIP1, TMOD1, MAGI2, COPZ2, CCDC136, FXYD5, PRKG1, ARHGAP36, ANKS1B, SLC18A2, PTGS1, PDE5A, BEST4, TFAP2B, KLK1, STPG4, PNMA8B, ENTREP1, FYCO1, CDKN2B, SLITRK5, EBF3, FEM1C, MAGEE2, OSR1, LY9, NECAB1, ABCC9, MXD1, PRRT1, ZNF692, NFASC, NOS1, SLC8A3, CAPN13, CMTM5, JMY, IRAG1, RSPO3, RECK, TMEM255A, PITX2, PACSIN1, ERICH3, KCNK3, EID1, NTRK3, PRDM8, CLDN5, FAM181B, SLC5A8, CHRDL1, WDR74, TRPC4, FAM135B, SLC9A2, ZDHHC15, RHEBL1, DKC1, SLC22A23, RANGAP1, CCL19, NAT9, TESK2, TNN, ATP8B4, HOXD12, EPM2A, RCSD1, TDP2, ADCY2, EXO1, MYOCD, CREM, ZNF626, MCM10, EME1, PIF1, FGFR1, IL6ST, NKX2-2, CWH43, UGT2B15, TENM2, GTF2IRD1, NEDD4L, ZEB2, ABCD2, ADAMTSL3, CD302, PDRG1, PLIN4, FGF10, MAOA, NCS1, ZNF677, ZNF804A, EML1, COX7A1, ZFR2, CAMK2A, HILPDA, LILRA4, ASAP3, C5AR1, TPM1, CDH3, CCDC184, SCRG1, CAMK2B, SIGLEC8, FBLN1, FAXDC2, C18orf32, SPATA33, VIP, TOM1L2, NCKAP1L, TDRD10, ASPG, TECTA, BOC, CIPC, ZCWPW2, KLC3, MARCHF2, CLIC4, AJUBA, GIMAP1, TP53INP2, CPT2, MAMLD1, PTH1R, TSC22D3, DIRAS1, EPHA6, LRRC55, SLIT2, GPER1, UGT1A10, FAM124A, NLRP3, NUGGC, SAMD10, TCEAL5, COL21A1, PTPRZ1, APLN, SCIMP, CAMK2D, MIPOL1, DNAAF9, CA1, CDCA3, UNC80, MTMR9, BHMT2, SIDT2, IL11RA, SCN4B, GOLGA8N, ST6GALNAC1, CDC25C, GRIK3, FANCA, SCGB3A2, PAMR1, RRP12, KPNA2, ANO9, EPHA4, MBNL1, BMPR1A, FBXL22, ANKRD44, E2F1, NR3C1, S1PR1, NRAP, SCG3, FXYD1, RPS6KL1, IL10RA, EIF4E3, SLC8A2, PSD, CPAMD8, CNR1, ATIC, GYPC, TINCR, GNG8, MS4A12, FABP6, LMTK3, ZNF385D, CA7, PLCG2, GPRASP1, NHSL2, RECQL4, BEND4, NAP1L3, LRP1B, ATP1A3, STON1-GTF2A1L, OLFM3, HPGD, CACNA1C, PLA2G2C, ZNF106, KCNT2, CENPI, C1orf210, CPNE7, ZNF382, MEOX2, MARCHF8, MORN5, VAPA, RUNDC3B, FEV, ANO5, C3orf18, ELOVL4, SYT15B, MBOAT4, TSEN54, ANGPTL7, PDE4D, SLC26A3, SLC2A13, DNAJB4, PIGN, SPAG6, SLC17A7, SVIL, TAMALIN, GCG, CHST15, POU5F1B, HOXD1, FAM13C, FAM107A, EVA1A, TMCC3, CA11, ARHGAP31, PDLIM7, LCN10, MAOB, SLC6A16, HJURP, PREX2, RALYL, DDX31, FBXO30, NCAPG, EBF1, SLC24A4, STYK1, ACADSB, LILRB5, WDR62, FAM110B, CLDN8, PABIR1, VIPR2, TNR, CYLD, PRMT3, KY, CLEC3B, F13A1, EDN3, TUB, GRIK1, HSD17B6, KCTD12, TEK, ADAM33, KLF4, RBPMS2, DCLK1, CHAT, TOMM34, INPP5A, SCARA5, SGCD, SYNE1, ADRM1, KIF4A, TMEM108, GNG7, HHIP, STARD8, MPC1, MCF2L2, NR4A1, SLC26A2, FAM228A, KCNN3, PRDM1, HNF1A, PLCD1, RCC1, ABCG2, CBX8, ARHGAP20, GNG3, TBC1D1, PTGER4, SLC16A2, LRAT, PCSK2, SDK1, BNC2, PHLPP2, ADHFE1, CDC20, ACVRL1, EZH2, KIF1A, DDN, PSRC1, RCAN1, NPPC, BDKRB1, CRB1, MS4A1, SPART, RNF125, ENTPD5, PTPRT, CILP, KLHDC8B, CNN1, AUNIP, TLL1, RND2, PABPC1L, CKAP2L, GGTA1, PLEKHS1, DPY19L2, MEF2D, MIER1, TIAM1, ANGPTL5, GSG1, DDX39A, AKAP12, JCHAIN, AFF2, SMARCD3, TGFB1I1, BCAS1, PARD3B, ZNF208, SEMA3G, ZBTB21, CCNA2, NAALAD2, FXYD6, CCR7, CORO6, SULT1B1, FOSL2, ADGRG1, IGFBP6, SKA3, TMEM72, ZBTB4, NDN, BMP5, MITF, KLF9, STMN2, DES, MGAT4C, TNXB, GRIN2D, OMD, E2F7, MLXIPL, SULT1A2, CXCL12, RBBP8NL, PAPPA2, PADI2, KIAA0513, INHBA, TMEFF2, RRP9, MRC1, DNER, CTF1, PRKN, FZD4, DTX3, GPC6, NBEAL1, FHL5, KLF8, KCNMB2, SPEG, LEP, CNKSR2, HVCN1, PDE1A, CDH10, TTYH2, TEF, SPARCL1, SCHIP1, NR4A2, CADM2, GABARAPL1, NOB1, GCOM1, DPM2, CRY2, SGK1, GCSAML, DST, TMIGD1, ATP8B1, RMDN2, NFIC, SGPP1, JAM3, CD28, MPDZ, MS4A7, CBX4, FLNC, ADGRB3, GPR12, TCIM, GLYAT, CDON, CST2, AHNAK, ADA2, EIF3B, ATP2B4, SOBP, VEGFD, ADH1B, DTNA, SMCHD1, HAND2, DTYMK, CLVS2, ASCL2, PBX3, TMEM236, TRANK1, NKD2, CBX6, NAIP, THSD7A, ADARB1, SYT4, GLIPR2, PENK, GNAQ, PCOLCE2, NR2C2AP, DPYD, PER3, KIF5A, WLS, CEP85L, MT1G, CPEB4, DGKB, KCNA1, DMPK, ZNF831, DHRS7C, CD1D, SORBS2, MT1F, ACAT1, CX3CR1, FIGN, ECM2, JAZF1, B3GALT1, CYP26B1, PAK3, COL19A1, UCN3, CLEC4G, GPR26, DMXL1, TMEM130, ATP8A2, MARCO, CCN5, ADCY9, DMRTA1, SH2B3, FCER1A, AVPR1B, HOXD13, C11orf86, KCTD4, DDX56, CFAP157, CCT3, COL25A1, EFHC2, BLK, TXLNB, NUP85, TNS2, NOTCH2NLA, CLMN, PINLYP, FCRL3, SLITRK4, GYPE, SLC25A25, SYNPO2, ROR1, MS4A6A, JPH3, KLF3, PDCD4, APBB1, PIK3C2G, FLNA, ACTL6B, CNTNAP1, RGS9, KRT222, HTR2B, CFP, FAM163A, PPARGC1B, NEFM, NEXN, CTNNA3, ARRDC4, KLHL35, CCDC13, DLG2, DYNC1I1, INKA2, OSBPL3, TUBA1A, PUS1, DZIP1, CPNE8, FAM117A, C7, P2RY12, CELSR3, RBFOX2, SEMA3E, RNF144B, ABCA8, OTX1, LDB3, TNFRSF13B, PAFAH1B3, CTU2, TOP1MT, FAM110D, GIMAP7, GSG1L, GIMAP6, TRIM65, LGI4, TNFRSF17, NTMT1, NDRG4, CLCA1, CYP46A1, EMCN, LOXL4, NAP1L5, MOGAT2, TCL1A, PLN, SNX29, AURKB, JAM2, ZEB1, SEPTIN6, ALK, TFR2, PABPC5, RAB12, SYNM, CORO2B, GUCY1A1, MSRB3, TNNT3, FGFR2, CD163L1, CEACAM7, PCDHGA4, DNAJC27, LARGE1, NOP16, SEC14L6, TAFA4, SCN3A, SOX5, BCL6, FAM13B, BLACAT1, PRELP, METTL1, GLTP, PPP1R14A, ARHGEF25, ARC, FCMR, RHOJ, FABP4, PLD5, THBS1, TMEM217, TRIM59, SPC24, ZNF165, P3H2, SLC7A6, LDHD, CCN1, CHGB, PLP1, FMN2, FRMPD4, CD4, PPP3CB, PDCD2L, LRRC19, VPS13D, ATRNL1, SGCG, EPHA7, ZFP2, RNF183, SSBP2, KCNIP4, CLDN23, SHISA7, SULT2B1, NPFFR1, KCNE2, ADCYAP1R1, WNT2, PARVA, FAM107B, SLC35F1, DAPK1, CSE1L, FOXD3, SLC24A3, PCDH9, SNCB, GPIHBP1, SCARA3, TAGLN3, SNTG2, PROKR1, POP1, BTG2, PCDHGA2, ARHGEF37, NCAM2, DLC1, TIPARP, UNC5D, TICRR, NSG2, GTSE1, HACD4, TMEM253, RNF180, CDCA8, TLX1, ZFHX4, MN1, POC1A, EVC, FOXF1, MEF2A, ULK2, FLT3, HAS1, TCF4, TCF7, ARHGEF6, PERM1, TSLP, REP15, LRIG1, HSPB8, CRISPLD2, NNAT, ITGB3, SYT10, CDK5R2, AVPI1, SLC17A8, KLRB1, MFAP5, CYP2B6, SRL, KNOP1, ENTPD3, PDE1C, TCEAL7, DPEP1, LHFPL1, JAKMIP2, PPM1L, KCTD1, PNMA1, PRKCE, PDLIM3, RPN2, PTPRN, CCNF, ARID3A, AKAP19, SLC25A12, C1QTNF9, B3GNT5, KATNAL1, RGS22, ESR1, SSTR3, LRP8, PDZRN4, RIPOR2, NRP2, SLC4A10, PKP3, SIAE, KIRREL3, APCDD1L, JPH2, SCD, MPZ, EFS, USP51, LAMA1, GJC1, C22orf23, ZNF676, S100A11, CACNA1H, TMEM132A, IKZF1, IRF3, TLN1, LIME1, GALR1, ABI3BP, PLCL2, TAF4, DCLK2, LIMS2, MRGBP, NTNG1, TCP11L1, KIAA0232, LGALS4, TAGAP, MYBL2, RAB27A, CLIP4, FAM162A, MCM7, CDC42EP3, DMD, ADGRL2, RSPO1, GNG11, CEP55, VSIG2, ATCAY, NBEA, UTS2B, RABGAP1, LRRK2, CDCA5, RBPMS, TLR7, HSPA2, TAS1R1, ATP2B3, ZCCHC12, SUSD5, ZNF728, NKX2-3, MAP6, PYCR1, PTGER3, STX12, CD300LG, MAN1C1, CUX2, CEP72, CSRNP1, CCBE1, TRAT1, SGCB, PCP4L1, SASH1, TKT, CCDC68, ITM2A, PDX1, MUSK, DUSP1, MAB21L1, SCD5, RASSF8, MTMR10, RPRM, THEM6, ADTRP, MXRA7, RPH3A, GPR15, EPHX4, CNTNAP3, YTHDF1, RUVBL1, ZNF536, FRZB, UGP2, CD36, AR, RHEX, CD79A, GPR146, MDFIC, SMG9, HLF, CA10, HTR3E, CDT1, P2RY10, POLR1C, GLDN, CPB1, SOCS6, CAMK4, WDR64, PRKAR2B, SCN9A, CRIPTO, ABCA9, RASL12, SLIT3, GAP43, ACTG2, CSRNP3, KIFC1, CASP2, PUS7, B3GALT5, CARD14, THSD4, CEND1, MAPK4, HGH1, SHISA3, PPA1, SDCBP2, SPHKAP, TPM2, AICDA, MT1X, PLEKHO1, GINM1, SIGLEC6, CD27, CNTN2, ATL1, SSC5D, BUB1, DOCK2, MACC1, FOLR2, LUZP2, MET, TMEM25, POU3F3, AXIN2, HDAC9, VCL, SCNN1B, NEK10, CHODL, IQCN, RHOU, USP2, DDX11, NKAPL, GLP2R, DPT, NEIL3, NIBAN3, GRIA3, SCN7A, EVI2B, DBF4B, LINC02798, TEAD4, RIMKLB, S100B, FAM43B, GNAZ, PNMA8A, NELFCD, CR2, INPP4A, MS4A4E, PTPRM, P2RX1, GRIK5, GIMAP5, MYCT1, PLPP7, TACR1, SLC22A17, MEX3A, SNAP91, IER5L, KLHL4, SH3BGRL, ANGPTL1, JCAD, VNN1, MTUS2, CHP2, SLC7A14, SLC30A10, TESC, B3GNT7, HIF3A, BLOC1S3, SHC4, HSPB7, MGP, MYL6, GPM6B, CLDN1, ZDBF2, KRT23, BCHE, MT2A, CTNND2, CD34, SYT15, GSN, SECISBP2L, POLR2F, BORA, KCNC1, PINK1, HM13, GALNT6, GAS7, RASGEF1C, C2CD4A, RNF112, HPCAL4, CRHBP, MEIS2, TENM3, PCK1, ZNF454, PEG3, TG, INA, CHL1, VPREB3, RAE1, DOCK10, SAMD4A, ABHD3, RETNLB, ZNF471, PTX3, KCNQ5, LAMB2, CCDC27, SLC5A7, ADRA1A, IQGAP3, CSRP1, CEMIP, NPAS4, RGS5, TMOD2, CCDC9B, MS4A4A, MYO5A, RTBDN, IL10, RETSAT, ABCC8, TRIM27, MLLT11, KLHDC1, HERC1, SMYD1, KLB, SPTBN2, ITPKB, ROPN1, CMYA5, NSUN5, ADAMTSL4, PRPH2, CSPG4, KLHL10, FCER2, FER1L6, HSPB2, ADRB2, TUBB4A, LY86, ACADS, CCL28, CASS4, EMILIN3, TIPE3, ANPEP, THBS4, SPTBN4, DCC, CBLN2, ZMAT4, CELF4, LPAR1, PDZRN3, TPH1, ACAN, GPX3, SSTR2, ADAT2, BTC, CP, SOX11, SACK1H, MAPK10, GFRA1, PTN, SLC26A7, PALM, SIM2, SLC6A17, GUCA2B, ADH1A, ZYG11B, SH2D7, RASSF2, C10orf105, CCDC137, PNCK, FBXL7, CA14, SCP2, LGALS9C, RNASE1, CDK5RAP1, FLVCR1, GPAT3, PRRG3, PIANP, TNFAIP3, FRMD4A, HKDC1, LRRN2, ATOSA, CMTM8, KIF20A, COL4A6, PPP1R16B, ENTR1, EDIL3, HPSE2, ROR2, C1QTNF7, LRRC7, PIK3CD, HAPLN1, TESPA1, PLPP3, SFTPA2, SCN4A, MAP1A, PLK1, INSL5, ZNF671, CPXM2, DENND2B, MPEG1, SST, ADGRL3, AKAP6, CCDC69, MRPL17, BMERB1, PHF24, DAAM2, TACR2, PREB, MEN1, TTLL7, IQANK1, PPP1R12A, GPLD1, ACSM5, RUNX1T1, SEZ6, PHOX2B, NGFR, TMEM179, ACADM, STAC, HECTD2, ELAVL4, FNBP1, ANK3, PCDH7, CCDC178, CCDC80, CLU, SALL2, SMIM10L2B, HROB, NAT10, SLC16A9, DIRAS3, PALLD, ZNF331, CCDC158, RRM2, CAV1, NIPAL4, GNAI1, APLP1, FCRL2, CLEC17A, HEPACAM2, SIPA1L2, ORC6, RBM20, KRT1, TEX11, NDRG2, TRIB3, IL2, SGCE, DGLUCY, KCNA3, RNF11, KLF10, PBX1, RETREG1, TRPC6, SNPH, ZNF483, CNTN3, KCNK2, ADRB3, AQP4, CYS1, CGREF1, TTLL6, UBE2C, POU3F4, GPM6A, CACNA2D1, ESR2, POLR3K, ATP13A4, CCNB2, SCN11A, C16orf54, SLC8A1, PRNP, SPMIP8, RGMA, ZNF154, HRK, BICDL1, TCEAL2, SSPN, ZNF25, CPQ, HMGA1, SMTN, CASQ2, DMGDH, CLIC2, ARHGEF39, COL11A1, CTSG, BAG2, TLR5, CALM1, FGF2, ZIK1, ACTA2, ADH1C, SLC25A34, TMEM47, SF3B3, CLDN11, SLC2A4, FGFBP2, CALD1, KCNIP1, HBEGF, TMT1A, SPIB, DIXDC1, PTCHD1, TTC28, SPOCK3, DPF3, CACNB2, CFL2, MAP1B, LGI1, PLAAT5, CCNYL1, LGALS12, DDR2, SALL4, MTM1, DPYSL5, CLIP3, MAFA, LPP, SOX4, TOX, PGR, RHPN1, GREM2, DSCAML1, TNS1, MT1E, SLC60A1, SFTPA1, CYP27B1, NCAN, CPA3, SNAP25, WDR4, AIF1, OXTR, SLC25A4, ZNF835, SHE, C1QTNF2, PRDM6, RIMS4, SV2B, UHRF1, GUCY1B1, CLEC10A, METTL24, SYP, TXNIP, ECRG4, CHD5, PKD1L2, HTR3A, EXOSC3, EGFL6, HIPK3, RXRG, PMP2, PLCE1, ETV4, MTURN, BMX, PIK3CG, ARHGEF26, CCNO, PLXNA4, LIX1, STUM, STK32B, DBNDD1, SPINDOC, KCNJ6, VSIR, LIX1L, CNGA3, SLC4A4, ANAPC7, NTN1, TSPYL5, IGFL4, CASD1, FNDC9, FDCSP, ZBTB16, MRGPRF, SEMA6A, ARHGAP28, SHISAL1, MCIDAS, NFIL3, B4GALNT1, PRND, LGALS2, UCHL1, KIAA0408, DHX37, NFATC1, CYRIA, EPHA5, SIGLEC1, SEC14L5, ICA1L, TENT5C, SETBP1, KLF6, MMP11, SCN3B, PLEKHN1, COLEC12, ZBTB47, CALB2, OTOP2, MCL1, RGS10, TUNAR, BCL2L1, DACT3, MYPN, ARHGAP24, RAB3C, LYNX1, SAXO6, NEFL, OLFML2A, ARHGAP44, LIPI, JAKMIP3, ZDHHC22, ANKRD65, PTGIS, ENOX1, CD177, MYOC, YPEL5, FILIP1L, NLGN4X, SEZ6L, PRKG2, TMTC1, NPY2R, SLC28A2, GBA3, NEFH, PTP4A1, FHL1, HERPUD1, GARS1, CLMP, FEZ1, GNPTAB, UGT1A8, CD96, PRICKLE2, MMRN1, TUBB6, ELAVL3, CA4, CMA1, AKR1C2, ATP8B2, KRT80, SKIDA1, GPR183, MYOM1, PTBP2, PLSCR4, BMP2, CAP2, SGMS2, JAML, PLOD3, REEP2, ARK2C, MEOX1, MTFR1L, ST6GALNAC3, IL6R, THRB, KCTD8, SYT11, TCEAL3, UGT2A3, AXL, ACTR3B, KIF2C, HAND1, RELN, NEBL, NRG2, NEXMIF, CRTAC1, CAVIN2, STAP1, GDPD2, HSD17B2, DENND5A, MATN2, PCDHA1, ASPA, RGS18, KIF23, EHD2, ATP5F1A, NIM1K, SLC52A2, LYPD8, CSF1R, MEIS1, PDZD4, MEGF10, NME1, EML5, TFAP4, OTOP3, CA2, PYGM, SPX, SORCS3, CLEC9A, TMEM100, GRIA2, SLC39A10, TSPAN11, INSYN1, SIK1, PHLDB2, ACACB, PDE7B, CRYAB, PAQR4, CIMAP1C, NUAK2, CNIH2, PDK4, THEMIS2, SLCO4C1, CST1, NR0B1, PYY, NACC2, PZP, SEMA3D, CHST8, CRACD, CNGB1, TMEM74, AMPH, POPDC1, P2RY1, FOXM1, BEX4, KHDC4, CCNP, STMN4, FBXO32, RNF150, PPP2R2B, GATD1, SLC9A9, GAB1, IFITM1, CD83, IMPDH1, BCL2L2, WSCD1, BIN2, PLA2G5, EXOSC5, DNASE1L3, CASR, ST8SIA1, SPINK2, CD14, TMEM59L, ABCA10, ARPIN, CCL14, EXTL1, CCNB1, UNC5C, C1QTNF3, CCDC86, TENT5A, C17orf107, TUSC3, GNG2, NXN, SMIM43, GNAO1, LSP1, LRCH2, FUT1, NIBAN1, NTSR1, HTR7, IL33R, SLMAP, SOX17, GNA13, NRG3, RNF138, RTN1, PID1, NR3C2, PPM1H, CYSLTR2, SLC10A4, LVRN, UBE2T, STOX2, FGL2, GSTM2, SPPL2A, PGCKA1, SPON1, ADAMTS8, SV2A, MICU3, NFKBIA, VGLL3, PDE9A, RNF152, RPL10L, BCL2, RAD54L, LDLRAD2, QKI, ATP11A, ITPR1, SLC26A4, CCN3, RGS13, CD209, FCN1, AARD, AOC3, FUCA1, MAPT, HIGD1A, TMEM35A, SLC18A3, FGF7, ASB5, CNRIP1, LMOD1, PPP2R3A, DSCAM, MBP, CTSV, CPEB2, COL6A5, CKS2, C1orf21, SIRT1, KLHL5, NR4A3, GPT2, TRIM9, GDF6, NR5A2, LGR4, HS3ST6, VSTM2A, CENPA, EPHB6, MADCAM1, UST, DNAJC18, CFH, ANLN, CALY, WFIKKN2, CCDC169, PRPH, TEDC2, C3orf70, ABCB11, ADAMTSL1, TRPC1, SOCS2, F2RL1, TTK, GRIN2A, COL14A1, F8, SLCO4A1, GPR156, CD19, WDR7, ABCA6, BCL10, ESM1, CAPN10, EPB41L3, MAMDC2, RBM24, P2RY8, NEK1, GPRASP2, XKR4, MCM2, TTLL4, SRSF5, ADAMTS1, ESPL1, RIOK3, SLITRK3, UBE2QL1, GUCA2A, KIF5C, P2RX2, ZSWIM6, AHRR, SLC27A6, TMEM59, KITLG, KAT2A, LDOC1, CDC25B, ANKRD33B, RERGL, NUDT11, PER1, HEPACAM, CNTNAP4, LEPR, WDR17, RGS4, SI, ENGASE, PNLIPRP2, MAP3K3, CD37, SCGB2A1, ST3GAL3, FLI1, PTGDR2, EDNRB, RAVER2, CDKN3, RRS1, GPR171, ANK2, OGN, GRIK2, SNRK, TRAIP, CD300LB, ADD2, IGSF23, SUCLG2, RGS2, LRRC4C, ZER1, P2RY14, GCNT2, CACNG7, VAMP2, TRARG1, LRRN3, NFE2L3, DOK6, MEF2C, CYTIP, PDE3A, STAB2, STON1, PKIB, FOXQ1, PTTG1, RSPO2, CHST5, EPB41L4A, SERTAD4, FAT4, KCNJ5, SLC30A4, FLRT2, LCN6, VWA2, MYLK, RAP1A, AFF3, DISP2, SLC15A2, PRKCB, CKAP2, P2RX7, GPT, ANKRD53, SLC5A6, POU2F2, ITGAD, AURKA, SAPCD2, AMOTL1, TRPM6, SH3BGR, MS4A2, UGDH, POLD2, NGB, CHRM2, PLEKHH2, MAFF, ANGPT1, SNCA, OR51E2, RAB3B, LY6G6F-LY6G6D, CHD3, RHOB, JPH4, DOCK3, SAMSN1, DCAF12L2, GPR119, WWTR1, MRGPRE, EVI2A, GRIA4, INSL3, GPR34, SCN2B, PSAT1, OLFM1, ARHGAP10, GSTM3, HIPK4, TOX2, CD1C, CNNM1, PRIMA1, ITGA5, EVPL, GNG13, MFSD6L, TWIST2, TROAP, SCUBE2, A2M, PPP1R12B, ABCB5, AHNAK2, TRAF2, ZNF135, RAB7B, ECI2, FMO5, LRRTM2, GFRA2, ZFPM2, RNASEH2A, VPS4B, STIM1, FAM161B, C14orf132, EPHA3, GNAL, KLK6, TRMT1, SLC51B, PLPP1, HHLA2, CHRNB4, FAXC, CXCR5, UTP4, FAM180B, KCNB2, NLGN3, TAPT1, PKMYT1, CRYBG3, FOXF2, TACC3, LYST, MDFI, MAB21L2, SHROOM4, CYBRD1, CACNA1A, ST6GALNAC6, BDKRB2, SMPDL3A, EID3, MSTN, ZSWIM4, RIMKLA, ANTXR2, GFRA3, CD79B, BTK, FCRL4, GLI3, TNFSF8, CC2D2A, ARMCX1, RFWD3, CDKL2, C8orf88, AGTR1, ACSBG1, HMCN2, YPEL4, SYNDIG1L, SYT9, NXPE4, CCN2, BEND5, GRIA1, TMTC2, PAPSS2, SCLY, OSBPL1A, LY6H, AKT3, PLCD4, KCNAB1, POPDC2, ACKR1, CCR10, MT1M, TRIP13, PDGFRL, KCNMB1, CAD, ZC3HAV1L, CITED2, HPGDS, NPTX1, PBX4, ARHGEF9, LRRC17, OMG, SHMT2, MYH11, TAGLN, GABRG2, PPY, MMP7, HSPB6, MAGEH1, FILIP1, CA12, ITM2C, RTL3, IP6K3, DHRS9, UGT2B17, TNFSF12, LYVE1, UNC5CL, SYN2, PGM5, OLFML1, NXPH3, SIGLEC11, PRUNE2, ZNF418, WDR77, MYL9, ANKZF1, SORBS1, MS4A10, TMEM200B, ILK, DNAJB5, ARPP21, ADCY5, ATG9B, TMEM97, SRPX, FCRLA, SMYD5, ITGA8, BRINP3, CDKL1, ENC1, RNF43, RORA, PTPN21, LIMA1, DAND5, FCRL1, INSM1, CLEC2B, KRT24, NAP1L2, GPD1L, PMP22, GPR142, FERMT2, SLC47A1, MBD5, CNTN4, SQOR, TMEM151B, ZNF667, SFRP5, TTI1, CNTNAP3B, SERPINA9, STAB1, SH3BP5, VXN, LMO3, ARNT2, UBE2S, ZNF229, MOB3B, KCNIP3, ENDOD1, RYR3, STOM, SGSM1, BAALC, ARFGAP1, DAO, ST8SIA3, GOLM1, CCDC152, C11orf91, MT1H, MEGF9, EYA2, CHGA, EFEMP1, SCGN, SLC3A2, SLC16A12, SMIM28, EMP1, SLITRK2, EMILIN1, NCAPH, SVEP1, CR1, NPTN, IGSF10, FOXO1, ATP1B2, KNSTRN, CTSF, DLGAP2, ERVFRD-1, GPR88, DIP2C, POLR1G, COXFA4L3, CTSS, ZSWIM1, HCN4, TSHZ3, SYPL2, TSPAN18, NKX3-2, IL16, CD22, FOSB, CAND2, CDH19, SYNE3, PI16, DSC2, FASTKD4, IL5RA, SRGN, MMP28, CD48, GRIN2B, CD200R1, KIT, RTKN, DHX34, CSTF1, FBLN5, CACNA2D3, ELMOD1, CCT6A, TASL, RGL1, STX11, CBX2, DUSP5, CHRNA3, WFDC1, ZZEF1, SLC25A23, MTHFD1L, MYADM, PKNOX2, TWNK, ARHGAP15, BOP1, AHCY, RHBDL2, PKHD1L1, POLR1B, NKPD1, DISP1, TGFBR3, GIMAP8, AFF1, BACH2, RASD2, CAVIN1, CIMIP2C, RCAN2, GAPT, PDE4B, FAM216B, DNAAF5, MYOT, PM20D1, SYNPO, C16orf89, CNNM4, CHTF18, RAB23, WDR5, FCGR2B, CCL21, KIAA1549, GPR17, GALNT16, PACC1, C3orf80, SPINK5, KIAA1614, CASQ1, HMGCLL1, CPED1, NEK2, IGSF5, TONSL, SCG2, SLC1A2, CLCNKB, RBMS3, CNTN1, ACKR2, PCDHA3, FGF1, ATP1A2, NEDD9, PIRT, PHOX2A, PKD2, BEX1, RIMS3, MASP1, TSPAN7, DEMA1, ATP6V1G2, INAFM2, GAS1, ZMYND19, CPEB1, GEM, GALNT15, KANK2, RAB30, ANKRD7, NEGR1, STK32A, NUDT10, FRMD3, TLR10, PEBP4, GPR22, RBFOX3, LIFR, MFAP4, TRMU, VSTM4, ALDH6A1, VIM, KCNMA1, CRYBA2, WNT9A, GABRD, IGF1, MXI1, LATS2, SERTM2, XRCC2, MEDAG, AHCYL2, TRAK2, TUBB2A, AQP8, LONRF2, SFTPC, RORB, DPP6, SYNGR1, PLAC8, NOP2, CADM3, CD160, CYSLTR1, GPR143, BRAT1, CNNM2, MIER3, ATAD3B, FAM180A, SORCS1, IL1RAPL1, RHBDF2, PPP1R3C, CCDC181, PCDHGA3, MELK, KAT2B, ITGA1, STAR, SFTPD, SMIM14, NPR1, ETFDH, PRKACB, MAPRE2, AMER2, LRFN5, ADAMDEC1, SAMD13, FAM114A1, LURAP1, WIPF1, HDAC4, LITAF, MAL, ATP6V0D2, RHPN2, ZNF385B, ACADL, GHR, DPYSL3, MPP2, PPP2R3B, TEAD1, ASXL3, UNC79, PRR11, FRMD4B, TPX2, NXPE3, FECH, ITIH5, NLGN1, TNF, PLCXD3, RPS6KA5, NPAS3, RDH5, NRSN1, PLIN1, LTBP4, FOXN3, CDC45, ATP2B2, KIF18B, CFD, DCN, STRA6, DUSP26, ENPP6, ACTR5, IRAG2, RASGRP2, RAB9B, FABP2, SRI, GALNT17, ATF3, LOC102724428, WFDC2, PPP1R1A, TOR1AIP1, MPPED2, PLEKHM3, XPO5, TMEM220, ARL14
